Paper: PMC7068710
Source: Rummagene, which extracts columns of genes from supplementary tables. Genes are given as human symbols even where the study used another organism, and not in the table's order.

Column: ol-19-04-3307.nxml--A_Upregulated
Caption: (Fig. 1), and the top 10 most upregulated and downregulated DEGs are presented in **Table III**  Top 10 most upregulated and downregulated differentially expressed genes in the GSE46234 datasetGene symbolIAPPFFAR1NUP210LCADPSLOC101928663SMIM21LINC00844INSMAPTSLCO1A2B, DownregulatedS100PDUOXA2C19orf33ST6GALNAC1POSTNMUC5BDPCR1BIKTMC7IGK
Genes (18): POSTN NUP210L SMIM21 DUOXA2 FFAR1 INS SLCO1A2 S100P C19orf33 IGK IAPP MUC5B TMC7 MAPT CADPS ST6GALNAC1 MUCL3 BIK
